Paper: PMC13669628
Source: Rummagene, which extracts columns of genes from supplementary tables. Genes are given as human symbols even where the study used another organism, and not in the table's order.

Column: evag234_supplementary_data.pdf-20-K
Genes (7): KRT1 KRT10 KRT3 KRT4 KRT5 KRT7 KRT9
